Paper: PMC9632440
Source: Rummagene, which extracts columns of genes from supplementary tables. Genes are given as human symbols even where the study used another organism, and not in the table's order.

Column: Table_6.xlsx-Drugbank_database-41_AD-related_targets
Caption: from the DisGeNET database, OMIM database, Drugbank database and GeneCards database (Figure 2A and **Supplementary Table 6**)  Click here for additional data file
Genes (41): ACHE, ADRA2A, GRIN1, ADRA1A, CHRM4, ADRA1B, CYP1A2, CYP2C9, CYP2C19, SLC47A1, CHRNA7, KCNH2, HTR6, ADRA1D, CYP2D6, SLC22A4, SLC6A4, CYP3A7, HRH1, CHRM1, CYP2A6, SLC22A1, ORM1, CHRM3, HTR2C, CHRM2, HTR1A, TNFAIP6, CYP2E1, HTR3A, IL1B, NOS1, SLC9A1, CYP2B6, SLC22A2, CYP3A5, BCHE, HTR2A, SLC22A3, CYP3A4, ADRA2B

Column: Table_6.xlsx-OMIM_database-538_AD-related_targets
Caption: from the DisGeNET database, OMIM database, Drugbank database and GeneCards database (Figure 2A and **Supplementary Table 6**)  Click here for additional data file
Genes (151): ZNF687, YARS1, DHTKD1, ARCN1, ABCB1, BMPR2, JPH1, PKHD1, GLE1, RHCE, MPV17, PHYH, LMNA, TG, ELOVL4, IL37, GIGYF2, GBE1, CADM3, REN, HGF, SQSTM1, HEXB, SNCA, ECE1, EGFR, SFRP4, PMP2, TRIM2, GDA, RET, PDE11A, HNRNPA2B1, ENPP1, DZIP1L, CHCHD2, NOTCH2NLC, EIF4G1, NCF2, TLR5, CTLA4, INAVA, UCHL1, ARPC1B, PHOX2B, IL6, RHD, ACTA2, GDNF, FIG4, NDRG1, IL10, FARSB, SEC61A1, ABCA4, HTRA2, ZAP70, MUC1, PROM1, FOXD3, DBT, POGLUT1, PINK1, NEFL, ADH1C, GARS1, LRSAM1, HARS1, GYG1, PDCD1, CHN2, MTHFR, PON2, HLA-DPB1, CD36, DNAJB11, SURF1, ATP2C1, HSPB1, MFN2, AGL, SLC25A16, PARK7, PDE8B, SLC17A5, GBA1, SAG, KALRN, ZFAT, PON1, SLURP1, ABCA1, PSEN2, SH3TC2, ADAM10, MME, GNB4, NCF1, IRF5, CX3CR1, HOXD10, GDAP1, TNNI3K, ATG16L1, HLA-DQA1, ABCG8, SP110, APC, HFE, PKD2, CRB2, VCP, SEC63, COPA, PRKN, GATA4, ECM1, ADAM17, LPA, DNAJC13, PPM1K, PGAM2, IL23R, HTT, PDZD7, LIPA, EGR2, KIF1B, DNAJC6, PRKAG2, MPZ, ABCB4, PLEKHG5, PSAP, DHX16, BCKDHB, NOTCH1, CHN1, TBP, IRS1, SAR1B, CAV3, RAB7A, GBF1, ATP1A1, PLAU, HLA-DQB1, TNFRSF11B, SMAD1, NOS3, IRGM

Column: Table_6.xlsx-DisgeNET_database-673_AD-related_targets
Caption: from the DisGeNET database, OMIM database, Drugbank database and GeneCards database (Figure 2A and **Supplementary Table 6**)  Click here for additional data file
Genes (611): CDKAL1, CNR2, SPPL2A, GIP, UBQLN1, BCAS3, LUZP2, NRGN, CD36, AP4M1, LTBP2, SH3RF1, SIGMAR1, TOMM40, APH1B, ST18, CRK, APP, BIN1, F2, GRM5, MEIOSIN, CELF2, ESR2, RPSA, WAC, CLU, MAPK14, LRRK2, PLPP4, ARAP2, IAPP, RMDN3, F13A1, CYP46A1, ACOT7, SIGLEC7, KL, ABCA8, KDM1B, ACTG2, BCAM, FAM181A, MT3, HLA-DRB1, APH1A, TLR4, EIF3E, BCHE, RMDN1, MT-CO2, AGER, CEACAM19, NGFR, NIT2, DNM1L, KAZN, ANKRD31, ABCB11, SETD7, CD40, SCIMP, CHRNA7, MMP9, CREB1, DMXL1, EXOC4, YWHAZ, PLA2G1B, TRPC4AP, GSTO1, ANO4, PIK3CG, ATP7A, HLA-DRB5, ZNF862, MYO16, DYRK1A, PTPRA, EDEM2, TSPAN16, CHRNB2, L3MBTL4, NECTIN2, ROS1, CADPS2, IGFALS, SIMC1, POLD1, RAB4A, A2M, CLOCK, CLASRP, ABCA7, S100B, DKK1, INS, CD33, CHRNA4, CRP, SUCLG2, INS-IGF2, PLG, NKAIN2, NEFL, THY1, HSPB1, UTRN, WDR41, IL19, TMEM132C, SYP, SCARB1, CTSD, LIPG, BZW2, ZGLP1, CSMD1, HCRT, PLCB1, PIK3CB, BAX, MAOA, APOC1, CRADD, TPPP, SLC30A6, PICALM, SOD1, UNC5C, ZCWPW1, TRPM1, CASP8, PARVB, PLXNA4, NCS1, CASP1, AHCYL1, IGSF23, CNTNAP2, HSPG2, CDK5R1, TPI1, PRKAB1, DSCAML1, CX3CL1, MAPK8, CHN2, ALDH1A2, HSF1, AICDA, MTHFD1L, TTR, NLRP3, SH2D4B, TSPO, CALM1, TMED9, PRKCA, PIK3CA, PGRMC1, GABPA, AGFG2, ACSL6, GDNF, LPA, POTEM, INSR, TFF1, CYCS, ABI3, EHMT1, EPO, TCF7L2, NOS2, FANCD2, GSR, MS4A6A, DNM1, ARC, MICAL2, UCHL1, ALPK2, ADAM17, APBB1, SERPINE1, ARVCF, TRIQK, MTHFR, PSEN1, STK32B, MAPK1, SLC4A8, DSG2, THSD4, PTGS1, DAPK1, ABCB1, RBFOX1, RELB, DDX25, TSHZ1, CAT, GATA1, MEIKIN, RNF19A, HMOX1, ADAM10, ENO1, SP6, GRN, ZNF813, IGF2, MPO, MNAT1, SIRT1, AFF1, GFAP, DPYSL2, BECN1, FARP1, DPP4, CASP6, CACNA1G, MFN2, RUNX1T1, CXCL8, PCDH11X, DLX5, AGBL1, MTOR, REN, IL18, AGT, DCHS2, GSK3B, LCN2, NKAIN3, ATP5F1A, CASP12, PPP1R42, DENR, INPP5D, PYY, POLDIP2, HYI, RMDN2, PIK3CD, AQP4, VEGFA, EPDR1, ARK2C, GPC6, TARDBP, CCRL2, UBXN11, BDNF, TH, C10orf71, PPP1R37, PTPA, HFE, PDE5A, APOA1, CCDC83, ACHE, SLC25A48, INSIG1, PRRC2C, MS4A4E, EPHB2, FSIP1, PVALB, DHCR24, CDCA5, CLPTM1, PRNP, ALB, SLC30A4, PINK1, ELMO1, PLCG2, MED12L, SQSTM1, TFEB, SYNJ1, PPARG, FAS, CYP19A1, COL18A1, MAPT, RAPGEF6, CASS4, GPR141, IL33, IL12A, CST3, ANO3, ABCA2, PNPLA7, ANKRD55, NGB, NCSTN, FHL5, ZNF292, BRCA2, SNCG, FYN, IL34, ALDH2, TNRC6A, HDAC9, MS4A4A, CDH13, GRIN2B, CSF1R, ADAMTS4, TMC5, FGF10, ACTG1, KNG1, GRAP2, MPZL1, BCL2, SOAT1, VDR, DAPK2, LAMP1, HSD17B10, CD14, COL12A1, SNX9, IGF1R, OGG1, LAMC2, SERPINA3, SNAP25, ARL17B, PPARGC1A, SLC6A3, PHF14, AIMP2, FBXL7, ANXA1, PRKCB, GABRG3, HSPD1, CDC42SE2, CAPN1, HTR2A, DLG4, TGFB1, NDUFA12, IL17A, RCAN1, LPL, BCKDK, NPC1, CASP3, HSPA4, EIF2S1, LRP1, RAB3D, SMUG1, ALOX5, DBN1, MSC, IRS1, OSBPL6, WWOX, SLC2A4, ADIPOQ, MSH2, SDR42E2, PTGS2, PALM2AKAP2, CCDC134, SLC16A7, SERPINF1, CLEC16A, PMS2, CALB1, SPI1, PDE7B, APLP2, PDCD1LG2, CHI3L1, CEACAM20, NKPD1, HPGDS, CFAP20DC, NOS1, RSPO4, PON1, ENO2, APOD, PTPRG, STEAP1B, MME, UBE2L3, SST, TNF, ABCA1, IL2RB, CFH, TGFB2, GOLIM4, APOC2, CUX1, CRH, ACKR2, KHDRBS1, FMN2, ITSN2, ZAP70, SUCLA2, NFE2L2, SOD2, GTF2H1, HCLS1, PILRA, NTRK2, ESR1, CCR5, TP53, NGF, ADAM9, CAV1, IQCK, RAC1, GAPDH, CCL2, SGK3, LRAT, TNFRSF1B, ACTB, CYP8B1, TYROBP, BACE1, GAB2, EIF2AK2, TLR2, SNCB, MT2A, BLOC1S3, NOS3, AP2A2, RTN3, TREM2, ACE, APOE, UPK3B, TF, ARHGAP20, DST, GLP1R, ATXN7L1, BACE2, HSP90AA1, DCAF7, NR3C1, CLMN, MAPK7, EPHA1, APOC4, APOB, HERC2, IL6, MAP2, CETP, CASP9, CP, FRMD4A, BCL3, CTNNA2, WWC1, COL4A4, AKT1, GAPDHS, NDUFAF6, CTNNB1, IL10, VCP, GCG, C9orf72, BMPER, CHRNA2, HECW1, UBB, PRKAA1, IL1B, ST6GAL1, GEMIN7, CR1L, TPP1, PSEN2, TLN2, ITM2B, LEP, CRMP1, IRF2, IGF1, STAG3, PTK2B, AGPS, EYA4, G3BP1, AHNAK, COLGALT2, COMT, PIN1, LDLR, C3, SNCA, SZT2, SGK1, HTR6, GABRA2, EPHX2, KRABD1, SPON1, CSF2, IGF2R, PRKAA2, VLDLR, GLIS3, GAP43, SORL1, CDK5, MAOB, RELN, CYP2D6, QPCT, PPP1R3B, AKAP9, CTSB, SIRT3, MOK, MARK4, NUP62, FERMT2, AMFR, HDAC6, NPY, SIRT2, AKR1C4, EXOC3L2, SORT1, STH, IL6R, IL4, MVP, ADAMTS1, LARS1, FCN2, IKBKB, SORCS3, CD68, IL1A, CELF1, TGM6, CDK1, MCIDAS, CHAT, SLC6A4, PLAU, IDE, GGACT, VAT1L, LAMA1, PLD3, PPARA, ACTBL2, REST, OTOF, MEGF10, FNIP1, PARP1, IFNG, AHSA1, MOBP, GCHFR, CIB1, SYBU, TFAM, TRIP4, TCF3, DCTN4, NFIC, MADD, VSNL1, SLC24A4, TULP4, SPRED2, ZNF232, PSIP1, SAP30L, SLC1A2, CALHM1, CR1, KHSRP, CD2AP, CBLC, KAT8, KCNN2, BCL2L2, PVR, STRADA, CCDC89, PCSK9, AIF1

Column: Table_6.xlsx-GeneCards_database-377_AD-related_targets
Caption: from the DisGeNET database, OMIM database, Drugbank database and GeneCards database (Figure 2A and **Supplementary Table 6**)  Click here for additional data file
Genes (346): TGFBR2, ELN, ABCA1, GYS1, CCR5, MT-ND2, IGF1, COL17A1, IL1RN, TREM2, ERBB2, SMAD4, DNM1L, HSPB1, AGL, HMOX1, IL2RA, PSENEN, TH, BIN1, CP, BACE2, MT-ND6, SLC11A1, SNCAIP, SNCA, HRAS, GARS1, IL1A, CRP, DNAJB2, TPP1, NOTCH2, PON1, DKK1, APOE, GSTM1, COL25A1, HNRNPA2B1, INS, HFE, TOMM40, LIPA, PRNP, DCTN1, NFKB1, NCF1, ATP7B, MMP1, FAS, ATP7A, APOB, CD40, FUS, TLR4, CTSD, EGFR, NOS2, ESR1, LRP6, NGF, F5, HLA-DRB1, AR, GANAB, SMN1, SMPD1, PINK1, HTT, POLG, EPM2A, MFN2, GAPDH, PHYH, MT-CO2, OPTN, TNF, NPC1, GNAS, DBT, BRCA1, PRPH2, CD4, NOTCH1, HLA-B, CETP, IL13, IL4, COL4A5, TP53, HTR2A, NOS3, RELN, PYGL, SST, IFNG, ASPA, GFAP, BACE1, IL1B, DSP, APC, CDK5R1, SLC17A5, VEGFA, MT-CYB, LRRK2, TSC1, VPS35, NAGA, GRIN2A, DYRK1A, CFH, VCP, CTSB, CDK5, ICAM1, LRSAM1, CAT, ATXN2, NTRK1, MME, PLP1, IL18, IRS1, HLA-DQB1, ASAH1, RPS27A, MKS1, ITPR1, GATA3, PIK3CA, NDP, G6PD, NCF2, TF, MPZ, APBB1, NHLRC1, GRIN1, MEFV, MT-ND1, PPARGC1A, CCR6, NOD2, STAT3, PRKCSH, SCARB2, GDAP1, TTR, SERPINA1, TNFRSF1A, DNM2, ACTA2, VHL, LRP5, MAPK1, DLD, JUP, SPTLC1, SOX10, CAV3, CASP3, IL23R, SLC6A3, LEP, UCHL1, CHMP2B, NPC2, FGFR3, MT-CO1, IL2, APP, LDLR, NEFH, SAG, PRKAG2, COL4A1, PKD1, ABCA7, APOA1, CDKN2A, NLRP3, SLC6A4, RAF1, F2, KIF1B, AGER, PIK3R1, SNCB, CACNA1C, CYBB, ALB, PON2, C9orf72, GSK3B, TBP, TNFRSF11A, SORL1, CYP27A1, PLAU, ADAM10, NR4A2, HLA-DQA1, GRN, GBA1, BDNF, GBE1, TLR2, SYP, IDE, DYNC1H1, TNFRSF11B, GIGYF2, PRKN, HEXB, ACE, IL6, PSEN2, HLA-A, LPL, SMAD3, HTRA2, VWF, LAMP2, BCHE, CCL2, FBN1, SOD1, ECE1, ACHE, PLA2G6, PPARG, AKT1, VPS13C, COL1A1, CXCL12, JAK2, NCSTN, HSD17B10, PTEN, GRIN2B, DRD3, ADAM17, NDRG1, MTR, MT-ATP6, LMNA, PTPN11, GJB1, PSEN1, BRAF, EDN3, SQSTM1, UNC5C, ATP2A2, BPTF, DYNC2H1, RAB7A, DRD2, PARK7, PICALM, EDNRB, GALC, SMAD6, MAOB, RYR1, MPO, COL4A4, A2M, G6PC1, CD36, FN1, TGFB1, EGR2, CXCL8, CLN3, FCGR2A, REN, AGT, ATM, CYBA, CST3, TTN, MAP2K1, MT-ND5, NEFL, IL10, CTNNB1, NF1, JAG1, CLU, YARS1, MECP2, CYP2D6, BEST1, RET, ERBB4, GAA, SERPINE1, MT-ND3, AGTR1, TBK1, HNRNPA1, TMEM67, IL17A, KRAS, LITAF, GDNF, INSR, TSC2, CCL5, VDR, PHKA2, CR1, FLNA, CASP8, MTOR, NCF4, MMP3, CHAT, PSAP, SERPINA3, FIG4, DNAJB11, PMP22, COMT, GNAQ, CFTR, LRP1, ATP13A2, MMP9, HSPB8, STAT1, NAGLU, MTHFR, RBP4, TARDBP, ATXN3, GATA1, CASR, MAPT, PTGS2, ABCB1, ABCA4, SYNJ1

Column: Table_6.xlsx-1391_AD-related_targets-1391_AD-related_targets
Caption: from the DisGeNET database, OMIM database, Drugbank database and GeneCards database (Figure 2A and **Supplementary Table 6**)  Click here for additional data file
Genes (922): TRPC4AP, TTN, GRAP2, AGL, ADAM9, IL1A, MAOA, CTSD, CYP2C9, KCNN2, NTRK2, ACTG2, GYS1, MADD, AFF1, BRCA1, FNIP1, TSC1, CSF2, SPON1, PDZD7, GRIN2A, NAGLU, MSC, MAP2K1, SPTLC1, PINK1, CRMP1, FOXD3, IL2RA, APOC4, PRNP, AHSA1, OPTN, ARHGAP20, CFTR, SERPINA1, BCKDHB, PPARA, SERPINA3, GCG, IGSF23, NF1, GSTM1, DSP, ACTA2, NOD2, PHF14, OGG1, PRKCSH, ACTBL2, FCGR2A, IRF5, NGF, PSEN1, ARAP2, PKD2, VSNL1, FYN, MT-ATP6, HTR1A, MEIOSIN, CHRNA4, EXOC3L2, SCARB2, EGFR, NAGA, FMN2, SLC22A1, GATA3, NOTCH2, EIF2S1, ALOX5, VHL, SLC25A16, C3, ITSN2, CD14, ZNF687, MOBP, ANO3, NKAIN2, PSAP, CYP27A1, CST3, DAPK1, A2M, NCF2, ERBB4, SGK1, ARVCF, STK32B, GFAP, NOTCH2NLC, PLPP4, BRAF, EIF3E, HSF1, MKS1, TFAM, CETP, COPA, PDE7B, PLD3, UBE2L3, CRH, RET, RPSA, PARK7, PTPRA, STRADA, CD40, TPP1, JAG1, ATP7B, RSPO4, DNAJC13, NFKB1, HNRNPA2B1, STH, LAMP2, DNM1, SLC1A2, EDN3, INPP5D, IQCK, SLC6A4, DST, CSF1R, SIGMAR1, BRCA2, MMP3, ITM2B, POLD1, PDCD1LG2, BCAM, EDNRB, ECM1, CNTNAP2, CHN2, NPC1, ADRA2A, DLD, CCL2, SH3RF1, EHMT1, ERBB2, HOXD10, CD33, ELOVL4, F2, TMED9, SLC2A4, TCF7L2, CLEC16A, APC, COMT, PIK3CA, MT-CO2, PHYH, PVALB, SEC61A1, GNAQ, TREM2, NFE2L2, JPH1, IL19, CLMN, CRP, CTSB, PDCD1, KDM1B, MFN2, MT3, CBLC, TMEM67, IL12A, JAK2, ZNF232, PTGS2, IKBKB, TNFRSF1A, LMNA, ORM1, APH1A, GAPDHS, MICAL2, WWC1, ABCA7, NLRP3, MT-ND1, STAT3, BDNF, MAPK7, IRF2, CYP3A5, DZIP1L, TFF1, NCF4, CADPS2, HSPB1, APOB, MAP2, CYBA, MSH2, FARSB, GDAP1, BCKDK, DRD2, CAV1, UBB, INAVA, CLN3, LIPA, PPM1K, GANAB, LPL, LITAF, IL10, PLCB1, ABCA1, ARC, BEST1, SNCB, GPR141, AGPS, MPV17, DCTN4, SMAD6, GDNF, HERC2, TFEB, TRPM1, DHCR24, IL4, ADIPOQ, ARCN1, SMAD4, QPCT, GABPA, HSPG2, IGF2, GABRG3, PTPN11, HPGDS, TGFBR2, AGBL1, INSIG1, GARS1, ADAMTS4, ALDH1A2, CLOCK, UCHL1, DHTKD1, ELMO1, ADAM17, MYO16, TSPO, CYCS, NTRK1, TBK1, SUCLG2, CAV3, EPO, GJB1, AHCYL1, GABRA2, HTRA2, ST18, SAR1B, KL, NIT2, BPTF, IGF2R, DPYSL2, CHMP2B, UBXN11, CHRNA7, DRD3, DSG2, ADH1C, CYP46A1, ATP2C1, PTEN, BCL2L2, CHRNA2, PGAM2, KAT8, LARS1, SST, APH1B, TGM6, ABCB1, NGFR, ACE, TYROBP, FSIP1, AICDA, APOC1, LRP6, CRADD, CRK, ZAP70, ENPP1, GIP, DNM1L, SMAD3, CHRM1, SNX9, DNAJB2, TH, G6PC1, HMOX1, AMFR, ASPA, EPHB2, HSPD1, POTEM, HEXB, SLC17A5, GLIS3, CLPTM1, MAPK1, COLGALT2, CDKN2A, SERPINF1, POGLUT1, NUP62, STAT1, RAB7A, HSPB8, CFH, TRIM2, HLA-DRB1, ANKRD55, FGFR3, ATXN7L1, RAC1, CASS4, HCLS1, CYP2D6, HTR2A, STAG3, TSHZ1, PON2, ABCA2, APOE, KAZN, PIK3CB, CHI3L1, EPDR1, CASP8, LRSAM1, GNAS, NDP, PRKAG2, PTPRG, RAF1, IL18, ACTB, C9orf72, ADAMTS1, PSENEN, CALM1, NOS2, MPZL1, CIB1, AP4M1, CSMD1, PRKAB1, COL17A1, HCRT, IL1B, CP, KHDRBS1, PMP22, CDK1, CALHM1, AGER, DBN1, SETD7, PARVB, CACNA1C, TLR4, MTHFR, IFNG, PKHD1, VDR, ANXA1, CXCL8, PMP2, MTHFD1L, SP6, SUCLA2, IL1RN, CUX1, IGF1R, MED12L, SLC16A7, DKK1, TNFAIP6, CACNA1G, ZFAT, PRKN, BCHE, CYBB, SPPL2A, SYBU, HFE, PLEKHG5, HLA-A, NFIC, DCTN1, PLP1, TARDBP, ASAH1, MARK4, PIK3CD, SERPINE1, GBA1, PIK3CG, GBF1, PLA2G1B, DNM2, ARL17B, ARK2C, MT-ND2, PARP1, ZNF862, RCAN1, F13A1, CDC42SE2, PLAU, FHL5, IL37, RAB3D, PDE11A, UNC5C, RYR1, SP110, NDUFAF6, PDE8B, KHSRP, PPP1R37, PROM1, SLC9A1, HTR2C, WAC, FLNA, IRS1, NPC2, TSPAN16, AKR1C4, ATP13A2, ATXN2, NCF1, CXCL12, BAX, SLC6A3, SMAD1, FANCD2, TNFRSF1B, COL4A1, G6PD, MT-CO1, PNPLA7, GATA4, AKAP9, DBT, RELB, APP, NOTCH1, CYP8B1, EIF2AK2, KRAS, PSEN2, THSD4, PIN1, CADM3, BCL3, ACHE, SGK3, KNG1, ARPC1B, CASP6, TNRC6A, GRN, TCF3, APBB1, HGF, BZW2, CDK5, PRKCA, LUZP2, EDEM2, CCRL2, CR1L, NCS1, THY1, HYI, CYP2C19, PRRC2C, KIF1B, CD4, PHKA2, PLA2G6, CLASRP, TOMM40, SMN1, PHOX2B, HTT, MMP9, SLC24A4, BECN1, PICALM, SOD2, PRPH2, MEFV, CFAP20DC, BCL2, SZT2, RMDN2, RNF19A, GYG1, CYP19A1, PVR, FGF10, NOS1, HTR6, LEP, NHLRC1, VAT1L, DCAF7, FERMT2, MAPT, SYP, IL17A, SMPD1, VCP, AHNAK, HSPA4, SLC22A3, MT-CYB, COL4A5, CX3CL1, IL2, SORT1, MT-ND5, NEFH, MME, MAPK8, SNCAIP, TF, EGR2, SPI1, VPS35, PTGS1, FRMD4A, ATM, LTBP2, MS4A4E, SH3TC2, HLA-DQB1, MCIDAS, CYP2E1, LDLR, ESR2, IGFALS, SAG, F5, DAPK2, CD68, MT2A, CELF2, TRIQK, REST, LRRK2, SORL1, MAOB, LCN2, TNF, CCR6, SCIMP, CHRNB2, SYNJ1, VEGFA, ICAM1, MS4A4A, OTOF, ALB, CREB1, LRP1, CD36, GAA, RBFOX1, CAPN1, PGRMC1, DMXL1, CYP2A6, MT-ND3, GRIN2B, CASP3, DCHS2, LAMA1, UTRN, IL34, UPK3B, PLXNA4, CLU, HARS1, MEGF10, WDR41, RHCE, CD2AP, IRGM, IL6R, ST6GAL1, BACE2, CYP1A2, ATP5F1A, ABCA8, YWHAZ, PIK3R1, DYRK1A, BIN1, SLC4A8, ROS1, CTNNA2, S100B, ABCA4, SIGLEC7, DYNC1H1, SLC30A6, AR, PTK2B, MTOR, ADRA1D, EIF4G1, ACSL6, NECTIN2, NR4A2, MPZ, RMDN3, PALM2AKAP2, PILRA, GTF2H1, HRH1, PON1, SQSTM1, EPM2A, G3BP1, CEACAM20, DHX16, GDA, FBXL7, CCDC134, AKT1, MAPK14, PPP1R3B, TNNI3K, PLCG2, LRAT, CHCHD2, ANO4, CASP9, INS, AGTR1, CHRM4, DSCAML1, CNR2, CASP12, APOA1, PSIP1, SURF1, SNCA, VWF, GIGYF2, HECW1, GATA1, AP2A2, ABCG8, SLC47A1, ALDH2, VLDLR, LAMC2, DLX5, RHD, PKD1, ATP2A2, ZGLP1, RELN, GOLIM4, SAP30L, TSC2, KCNH2, TGFB1, SOD1, CASR, GCHFR, CELF1, ELN, CTNNB1, PCSK9, TTR, STEAP1B, JUP, SIRT3, YARS1, APOC2, SLC11A1, CASP1, L3MBTL4, FCN2, UBQLN1, AGFG2, CYP3A4, LPA, RAB4A, TMC5, SOAT1, BACE1, LIPG, PMS2, CHAT, ATXN3, MVP, TG, OSBPL6, C10orf71, SLURP1, PPARG, ESR1, TGFB2, ALPK2, HLA-DQA1, PPP1R42, ACTG1, PRKAA2, MT-ND6, FN1, CYP3A7, ACOT7, GAPDH, ATP7A, SH2D4B, APOD, SLC25A48, FBN1, HRAS, HLA-DRB5, NPY, GSTO1, TPPP, SORCS3, FIG4, AGT, TLR5, TBP, INS-IGF2, AIMP2, POLDIP2, PCDH11X, TULP4, CDCA5, MS4A6A, GPC6, GRIN1, GRM5, BMPR2, IL23R, NR3C1, CTLA4, ANKRD31, SFRP4, COL4A4, ABCB11, DLG4, ZNF813, TRIP4, TLR2, ATP1A1, PDE5A, SCARB1, GALC, MNAT1, NKAIN3, IAPP, MTR, SPRED2, MEIKIN, CALB1, HLA-DPB1, IDE, GSR, DPP4, EPHX2, ITPR1, COL25A1, MECP2, POLG, KRABD1, IGF1, DDX25, BCAS3, HTR3A, GAP43, PYGL, MMP1, ADRA2B, NGB, SMUG1, TNFRSF11B, ADAM10, LAMP1, NKPD1, TP53, TPI1, DYNC2H1, HDAC6, TLN2, TMEM132C, GGACT, SNAP25, PLG, RPS27A, SLC22A4, GNB4, BLOC1S3, LRP5, ATG16L1, CR1, GBE1, SIMC1, GLP1R, CDKAL1, COL18A1, IL2RB, SDR42E2, IL33, COL1A1, CCDC89, COL12A1, GSK3B, PRKAA1, RAPGEF6, PYY, ZNF292, CCL5, CCDC83, CYP2B6, CHRM3, CDK5R1, NCSTN, DENR, NOS3, BMPER, GLE1, ZCWPW1, SNCG, REN, GAB2, SIRT1, NEFL, EPHA1, RTN3, IL13, MPO, CDH13, NDUFA12, EXOC4, SLC30A4, DNAJB11, ECE1, FUS, ENO1, CX3CR1, HSD17B10, RMDN1, ABI3, KALRN, AQP4, EYA4, HDAC9, MUC1, SLC22A2, FARP1, ADRA1B, HSP90AA1, TNFRSF11A, NDRG1, CHRM2, SEC63, INSR, FAM181A, ABCB4, CRB2, ADRA1A, FAS, GEMIN7, WWOX, CEACAM19, PPARGC1A, PTPA, RUNX1T1, RBP4, APLP2, AIF1, ACKR2, IL6, HNRNPA1, HLA-B, ENO2, MOK, NRGN, PRKCB, SOX10, CHN1, VPS13C, SIRT2, CCR5, CAT, DNAJC6

Column: Table_1.xlsx-Supplementary_Table_S1-Supplementary_Table_S1_The_information_of_PPI_network_comprehensive_score_0_7
Caption: to obtain the PPI network. The data with a comprehensive score greater than 0.7 (**Supplementary Table 1**)  Click here for additional data file
Genes (109): CYP3A4, PPARA, CTNNB1, TBP, PRKCA, PTGS2, MPO, AR, NR3C1, MMP3, FYN, COMT, ABCB11, MMP9, CD4, CASP9, ESR2, MAOA, AKT1, BECN1, IL2, CREB1, PTK2B, PLA2G1B, SOD2, CASP1, ABCG8, LMNA, CYP2E1, G6PD, CACNA1C, MAPT, BCHE, TLR2, EGFR, MAPK1, CHRM1, CDK5, CDK1, PIN1, BCL2L2, TP53, ITPR1, F2, CASP3, CALM1, IL1A, GRIN2A, GRIN2B, ADRA1A, NOTCH1, NOS2, NOS1, GSK3B, MMP1, BAX, MAPK14, ADRA1B, ADH1C, ERBB4, ALB, CASP8, PRKCB, IFNG, HGF, ABCA1, ACTB, HDAC6, CYP2C9, ALDH2, TNF, PTGS1, FAS, IRS1, IL1B, IL6, MAPK8, CYP19A1, REN, MAP2K1, HSPB1, CAT, DRD2, NLRP3, ESR1, BCL2, GYS1, GAPDH, IL10, ACE, CYCS, CTSD, ATP1A1, GRIN1, IKBKB, IL17A, CHRM2, CYP1A2, CD36, HMOX1, TLR4, DPP4, HSP90AA1, IL18, HTR2A, ABCB1, ALOX5, CASP6, MTOR

Column: Table_1.xlsx-Supplementary_Table_S1-Unnamed_1
Caption: to obtain the PPI network. The data with a comprehensive score greater than 0.7 (**Supplementary Table 1**)  Click here for additional data file
Genes (113): HSPB1, GRIN2A, MAPK8, ALDH2, CASP1, CHRM2, VEGFA, CYP2E1, IL2, HGF, DRD2, MPO, PIK3CG, ATP1A1, AR, ERBB4, NPC1, CYP8B1, NOS2, NOTCH1, GRIN2B, CASP6, GABRA2, IL10, CASP8, PLA2G1B, MMP1, PRKCB, SOD2, DPP4, HSP90AA1, ADRA1B, MAP2K1, CYCS, F2, VDR, BCL2, NR3C1, CDK1, KCNH2, EGFR, TLR2, ALB, CALM1, MMP9, PTK2B, IL1A, MAPK14, CAT, LMNA, MTOR, CASP9, ESR1, PPARA, NLRP3, GLP1R, COMT, IL6, CYP2C9, FYN, HTR2A, ITPR1, TLR4, CDK5, ESR2, IKBKB, GYS1, GAPDH, G6PD, MMP3, HDAC6, TP53, FAS, HMOX1, AKT1, IL1B, LDLR, GRIN1, CYP3A4, PTGS1, REN, MAOB, CASP3, SIGMAR1, PRKCA, MAOA, NR4A2, MAPK1, MAPT, PLAU, BAX, CHRM1, IL17A, PIN1, SGK3, CYP19A1, GSTM1, GSK3B, NOS1, CREB1, TBP, IRS1, BCL2L2, TNF, CD4, BCHE, BECN1, IFNG, TTR, PTGS2, CTNNB1, IL18, PYGL

Column: Table_5.xlsx-TCMSP_database-186_baicalin_targets
Caption: Supplementary Table 4 for detailed information. Then a total of 521 non-repeated QZZD targets (**Supplementary Table 5**)  Click here for additional data file
Genes (157): ADORA3, TTR, ADRA2A, CASP3, HSP90AA1, NT5M, MBNL2, NR4A2, CHRM2, LMNA, CA14, TLR4, IL6, TLR2, EIF3F, CDK6, BECN1, ABCC2, NOTCH1, PPARA, NPC1L1, ADRA2C, EGF, VEGFA, PDE4B, ESRRA, CA12, KDM4C, CYP1B1, ESRRB, CHRM1, ADRA1B, PIM1, OPRM1, ABCC1, SLCO2B1, ATAD5, AKR1B15, HTR2A, PRKACA, PTGS2, CA1, CDK2, NAE1, ALDH1A1, RXRA, FOXP3, HSPA2, FEN1, NR1I2, CYP2E1, ODC1, ADRA1A, PRKCA, ADORA1, PDE4D, CDK5, REN, AKR1B1, SERPINC1, NQO2, SLC16A1, DRD2, WEE1, ALPI, CA7, EHMT2, TNKS, ABCG2, CYP1A2, COMT, SLC22A6, P2RY14, AURKA, S100P, PTGS1, CYP2C8, MBNL3, CA3, UBA1, PIK3CG, SLCO1B1, HCK, KCNMA1, CREB1, TDP1, PDE4A, HPGD, TOP2A, ESR2, ST6GAL1, KDM4B, NR3C1, SYK, ATP5F1A, ALOX15, ABCB1, CA9, IL2, CHEK1, HGF, MMP3, CYP3A43, TNKS2, MAPT, XDH, JAK1, AOX1, SQLE, CA4, NCOA1, SHBG, AKR1B10, STK17B, GAA, PIN1, MYC, GSK3B, POLB, CA2, SCN5A, P4HB, CYP19A1, CA5B, PTPN1, ATP5F1C, ATP5F1B, ADRB1, SIGMAR1, CSNK2A1, CA5A, ABCC3, MBNL1, CSNK2B, KDM4E, HIF1A, F10, CBR1, ALOX5, PRKCB, CDK1, CYP1A1, FGF2, ADORA2A, CDX2, NMUR2, GMNN, PGF, UGT3A1, KCNH2, HIBCH, KMT2A, CA6, IL17A, POLK, POLI, KDM4A

Column: Table_5.xlsx-TCMSP_database-100_geniposide_targets
Caption: Supplementary Table 4 for detailed information. Then a total of 521 non-repeated QZZD targets (**Supplementary Table 5**)  Click here for additional data file
Genes (85): P2RY6, AR, SLC5A4, LGALS8, ESR2, PDE4B, IL2, PRKCA, PRKCB, RXRA, CA1, OPRK1, VEGFA, LGALS9, CACNA1C, OPRL1, GAA, CA9, SI, IL6, OPRD1, DPP4, CDK2, MGAM, HMOX1, ADRA2C, MAPT, VCAM1, MAPK14, FGF2, P2RY14, HIF1A, ESR1, GLRA3, CHRM2, CHRM1, ADORA3, ATP1A1, SCN5A, GLP1R, GSK3A, CACNA1D, PRKCG, ACE, BCL2, ADORA1, CA4, LGALS3, DHFR, SLC5A2, HSPA5, DRD2, CA2, EPAS1, CYP2E1, PIM1, AMY2A, LGALS4, GSK3B, CA12, BCL2L2, FBP1, FGF1, GABRB3, OPRM1, SLC5A1, CHIA, TOP2A, MMP7, CACNA1F, MMP1, ADORA2A, SELE, LGALS7B, HGF, ADK, TYR, CA14, PDE4A, BCL2L1, GABRA1, PRKCD, PRKCQ, F2, PYGM

Column: Table_5.xlsx-Text_databases-12_hyocholic_acid_targets
Caption: Supplementary Table 4 for detailed information. Then a total of 521 non-repeated QZZD targets (**Supplementary Table 5**)  Click here for additional data file
Genes (11): HSPB1, ICAM1, IL1A, CCNA2, IL1B, VCAM1, MYC, CDH5, CCND1, TNF, UGT2B4

Column: Table_5.xlsx-Text_databases-86_hydeoxycholic_acid_targets
Caption: Supplementary Table 4 for detailed information. Then a total of 521 non-repeated QZZD targets (**Supplementary Table 5**)  Click here for additional data file
Genes (73): ESR1, DPP4, EPHA4, ESR2, HSD11B1, ABCB11, ABCC4, HSD3B2, RORC, EPHA8, PDE5A, ST3GAL1, VDR, POLA1, SERPINA6, RXRA, PTGIR, HSD11B1L, SLC10A2, CYP24A1, PTPRC, AKR1B1, AURKA, CYP51A1, CA9, PTGDR, HDAC6, EPHA7, CD4, UGT2B7, TDP1, GPBAR1, PTGFR, PLAU, CDC45, NOS1, NR1H3, POLB, CA1, CA4, AR, NR1H4, CDC25B, RORA, MAPT, CYP7A1, ST6GAL1, CYP27B1, CDC25A, AKR1A1, G6PD, NT5M, UGT2B10, SLC10A1, BCHE, HMGCR, SRD5A1, NPC1, CYP19A1, SREBF2, AKR1B15, ATP1A2, SHBG, NPC1L1, UGT2B4, SRD5A2, AKR1B10, CYP17A1, FGF1, EPHA5, B3GAT2, CA2, PTGER2

Column: Table_5.xlsx-Text_databases-78_Lithocholic_acid_targets
Caption: Supplementary Table 4 for detailed information. Then a total of 521 non-repeated QZZD targets (**Supplementary Table 5**)  Click here for additional data file
Genes (66): CYP7A1, ATG5, PTPN1, IL6, MDM2, AKT1, CASP9, MAP3K2, PTPN2, FASN, SULT2A1, SLC8A1, BECN1, NLRP3, CYP8B1, IRS1, POLB, TOP2A, IFNG, CASP3, MAP3K1, CYP3A4, SLC10A1, MAP2K7, SLCO2B1, ABCC3, SREBF1, IL18, TNF, CASP8, TP53, CASP6, IL1A, MAP3K3, FGF19, IL1B, MAP2K4, CD86, ABCC2, ESR1, IL10, GPBAR1, CXCL8, FASLG, CEBPA, FAS, CASP7, MDM4, CXADR, CYP24A1, BAX, GKN1, CD80, SLCO1A2, SLCO4A1, ACACA, HSPA5, ACVR1, CYP2C9, ERN1, NR1H4, NR1I3, SLC51B, UGT2B7, NR0B2, VDR

Column: Table_5.xlsx-Text_databases-13_Chenodeoxycholic_acid_targets
Caption: Supplementary Table 4 for detailed information. Then a total of 521 non-repeated QZZD targets (**Supplementary Table 5**)  Click here for additional data file
Genes (13): HNF4A, FABP6, NR1H4, NCOA2, CES2, LDLR, NCOA1, PTGS2, NR3C2, VCAM1, JUN, HMGCR, ALAS1

Column: Table_5.xlsx-Text_databases-30_Taurine_targets
Caption: Supplementary Table 4 for detailed information. Then a total of 521 non-repeated QZZD targets (**Supplementary Table 5**)  Click here for additional data file
Genes (28): GABRB3, GABRB2, GABBR1, SLC6A6, GABRA4, GLRA1, EN2, GABRA3, GABRA1, GABRA5, GABRP, TGM6, GABRG1, GABRD, GRIN2B, GLRA2, ME2, GABRG3, GABRQ, SULT2B1, GLRA3, GABRA2, GATM, BAAT, GABRA6, GABRB1, GABRG2, SLC36A1

Column: Table_5.xlsx-Text_databases-126_Glycine_targets
Caption: Supplementary Table 4 for detailed information. Then a total of 521 non-repeated QZZD targets (**Supplementary Table 5**)  Click here for additional data file
Genes (88): SLC25A10, XDH, GOT1, SDHA, BCHE, GOT2, GLDC, HAO1, GPT, AGXT2, AMY2A, GYS1, PLA2G2E, TXNRD1, ME3, ASNS, MAOB, ALDH2, NOS1, ADH1B, CDC25B, DHODH, GLRA1, GRIK2, PYGL, NAGS, OPLAH, ALAS2, ACAT2, GRIN1, GABRA1, CTNNB1, REN, GLB1, ME2, MMP12, AKR1B1, SLC6A9, GLYATL1, PIPOX, MMP8, CTSD, ADH1A, ME1, CAT, GRIN2B, LDHB, PTER, LTA4H, ADSS1, F7, SRC, PHYKPL, OAT, PTGS2, LDHA, GPT2, SHMT2, ALAS1, GATM, ADH1C, ADSS2, GLUD2, KYNU, CELA1, IKBKB, GRIA1, PYGM, AARS1, PRKACA, TKFC, GNMT, LTF, GLRA3, GLYAT, RRM1, PTGS1, ALDH5A1, GRIN2A, PTPN1, PLA2G1B, MTR, ARG1, GLRA2, ACAT1, MAOA, PFAS, ABAT

Column: Table_5.xlsx-Text_databases-17_Taurohyocholic_acid_THCA_targets
Caption: Supplementary Table 4 for detailed information. Then a total of 521 non-repeated QZZD targets (**Supplementary Table 5**)  Click here for additional data file
Genes (16): FABP6, FGF19, G6PC1, FGFR1, CYP7A1, ABCA1, NR5A2, FAS, SLC51A, NR1H3, NR1H4, SREBF1, NR0B2, CD36, ABCG5, ABCG8

Column: Table_5.xlsx-Text_databases-7_Taurohyodeoxycholic_acid_THDCA_targets
Caption: Supplementary Table 4 for detailed information. Then a total of 521 non-repeated QZZD targets (**Supplementary Table 5**)  Click here for additional data file
Genes (6): ABCG5, TNF, ABCG8, IL6, PDE1B, PTGS2

Column: Table_5.xlsx-Text_databases-31_Taurochenodeoxycholic_acid_TCDCA_targets
Caption: Supplementary Table 4 for detailed information. Then a total of 521 non-repeated QZZD targets (**Supplementary Table 5**)  Click here for additional data file
Genes (25): JUN, S1PR2, HSP90AB1, IL2, HSPBP1, AKT1, ITPR1, CCNE1, CASP3, CCNA1, BIRC3, CCND1, GPBAR1, IL1B, LTB4R, IL6, CDK2, MMP2, TIMP2, MMP9, SPAG11B, PIK3CG, KRT18, TNF, NR1H4

Column: Table_5.xlsx-Text_databases-43_Taurolithocholic_acid_TLCA_targets
Caption: Supplementary Table 4 for detailed information. Then a total of 521 non-repeated QZZD targets (**Supplementary Table 5**)  Click here for additional data file
Genes (35): SGK3, MAPK8, PTGS2, FYN, MAST2, PTK2B, PAK4, FAS, MAP2K4, EGF, S1PR2, TTK, CASP3, ABCC2, IRAK3, TESK2, RPS6KA2, EGFR, KRT18, NR1H4, SLC10A1, MAPK3, STK17B, MAPK1, PDPK1, MTOR, CCND1, CDK1, CDC42BPB, IRS1, GPBAR1, BUB1, POMK, STK4, ABCB11

Column: Table_5.xlsx-Text_databases-7_Glycohyocholic_acid_GHCA_targets
Caption: Supplementary Table 4 for detailed information. Then a total of 521 non-repeated QZZD targets (**Supplementary Table 5**)  Click here for additional data file
Genes (7): ABCB11, IL10, SOD2, SLCO1B1, POR, NR1H4, ABCC1

Column: Table_5.xlsx-Text_databases-17_Glycochenodeoxycholic_acid_GCDCA_targets
Caption: Supplementary Table 4 for detailed information. Then a total of 521 non-repeated QZZD targets (**Supplementary Table 5**)  Click here for additional data file
Genes (15): JUN, MAPK1, MAPK3, CYCS, GPBAR1, BAX, MAP2K1, ROMO1, H2AX, MAP2K2, GPER1, CASP3, HMOX1, TBP, NR1H4

Column: Table_5.xlsx-521_nonrepeated_QZZD_targets-521_nonrepeated_QZZD_targets
Caption: Supplementary Table 4 for detailed information. Then a total of 521 non-repeated QZZD targets (**Supplementary Table 5**)  Click here for additional data file
Genes (495): POLI, F2, PTGS2, FGF2, HSD17B1, MBNL1, CCR3, GLP1R, PTPN1, ESRRA, NOS1, MMP12, CA3, SLCO1A2, MAP2K4, POR, IL2, SLCO2B1, SI, IL6, LGALS9, MAOB, AURKA, GAPDH, MMP1, CASP6, SLC25A10, GPT2, ABCG2, IRS1, PDPK1, CALM1, GPER1, POMK, G6PD, CYP51A1, TP53, LGALS8, SCN5A, RPS6KA2, CA12, NR1I2, FGF19, GLRA1, IRAK3, NR0B2, HSP90AA1, PDE4B, TXNRD1, GABRQ, SLC5A2, KDM4E, ERBB4, NCOA2, MMP9, HPGD, ADSS2, GABRP, EGFR, GSK3A, PYGL, CYP19A1, ME1, EIF3F, FGF1, OPRK1, SULT2B1, CASP3, FASLG, CHRM2, KYNU, CA7, PDE4D, PDE1B, EPAS1, CYP24A1, SYK, BECN1, B3GAT2, MBNL3, PTPN2, ROMO1, MAP2K2, SLC16A7, SLC15A1, ADORA3, BAAT, PPARA, MTR, ADRB1, EPHA4, SLC16A1, CREB1, LDHA, IL10, ATP5F1B, FOXP3, TTR, GLDC, CD86, RORC, ACAT2, COMT, CDX2, PRKCG, FASN, SRC, NPC1L1, ITPR1, PTER, SPAG11B, ADORA1, GATM, UGT2B7, UGT2B10, G6PC1, PYGM, TLR2, UGT3A1, BUB1, LGALS4, LDHB, ABCC3, ALAS1, HDAC6, PLA2G1B, GMNN, ATP5F1A, CA2, ATP5F1C, CYP1B1, OPRD1, CXADR, CA5B, VEGFA, CTSD, CYP2C9, ME2, HNF4A, NCOA1, CA5A, SHMT2, CDC25A, CDC42BPB, CDH5, HGF, NQO2, ACAT1, FYN, EPHA8, NOS2, CDK5, CDC25B, SLCO1B1, AKR1B15, PDE4A, CCNA2, MMP7, ST6GAL1, LTB4R, GLYATL1, ADORA2A, GABRB1, GABRA3, HSPB1, CHIA, ICAM1, CA4, ALOX15, JAK1, PLA2G2E, CXCL8, SMIM8, SLC10A2, MBNL2, TESK2, CACNA1D, ADRA2A, SULT2A1, ESR2, CASP8, PTK2B, BCL2, CA1, PGF, TTK, IKBKB, CYP17A1, HMGCR, SF3B3, CYCS, PRKCD, GSTM2, GABRA5, SREBF1, IL17A, CYP2C8, IL1B, NPC1, ST3GAL1, CACNA1F, XIAP, TLR4, FGFR1, ABCA1, CACNA1C, RRM1, GABRA6, EPHA7, F7, SERPINC1, SERPINA6, POLK, ACACA, GRIK2, GLRA2, MMP3, CHRM1, ABAT, SRD5A1, ADSS1, FABP6, HIBCH, TKFC, HSPA5, MTOR, SHBG, GABRE, UGT2B4, ESRRB, BIRC2, NT5M, P4HB, GSTM1, AKT1, ABCC2, AKR1B10, SELL, ALB, REN, MMP8, CSNK2B, CBR1, GABBR1, HMOX1, SREBF2, DHODH, FEN1, HSPA2, TNKS2, HSD11B1L, PTGER2, CD80, SLCO4A1, PTPRC, POLB, TNF, RUVBL2, GRIN1, ODC1, AR, MPO, PTGIR, FGR, OPRL1, CA6, CCNA1, GAA, CA14, GRIN2A, KDM4A, SQLE, TGM6, ATG5, NR1H3, VCAM1, MELK, CYP7A1, AARS1, PHYKPL, CYP3A43, PTGS1, PTGDR, MDM4, SLC22A11, PRKCB, LDLR, KCNH2, AHR, ADH1A, PRKACA, PGR, TIMP2, F10, SLC22A6, PRKCA, ABCB1, SGK3, ATP1A1, CASP1, HCK, ACTB, ADK, ABCG5, MAP3K2, GOT1, GABRA2, PIM1, HSD11B1, LMNA, OPRM1, PIN1, LTF, ARG1, ADH1C, BAX, CTNNB1, NAGS, H2AX, CYP27B1, MAPT, LGALS3, ERN1, ALPI, BIRC3, STK4, CAT, ABCC4, PDE5A, CES2, IFNG, NAE1, OAT, ALDH1A1, SLC51B, ATP1A2, MAPK3, LTA4H, MAP3K3, SLC6A9, EN2, CCNE1, GKN1, ALDH2, FBP1, GRIA1, FAS, HSPBP1, MAPK8, WEE1, EPHA5, BCL2L1, ESR1, ACVR1, PAK4, ADRA1B, NR3C2, ADRA2C, MAPK14, NR1H4, GOT2, HIF1A, VDR, GNMT, SLC51A, HSD3B2, S1PR2, CA9, LYN, SIGMAR1, GABRA1, CEBPA, KDM4C, CYP1A2, PTGFR, DRD2, UBA1, GABRB3, BCL2L2, CASP7, CEBPB, HAO1, PIK3CG, OPLAH, MAOA, DPP4, ABCC1, CHEK1, SELE, IL18, GABRG1, MMP2, HTR2A, GABRA4, ME3, TNKS, TDP1, AOX1, ABCB11, CDK6, LGALS7B, PIPOX, SRD5A2, AKR1A1, JUN, ADRA1A, CYP1A1, NLRP3, AMY2A, S100P, EGF, SOD2, ALDH5A1, NR5A2, MDM2, ABCG8, MYC, CD36, PFAS, TYR, SLC10A1, CSNK2A1, MAP2K1, MGAM, CDK2, GSK3B, ADH1B, PTK7, GLYAT, GRIN2B, GPBAR1, GLB1, NOTCH1, POLA1, KRT18, CDC45, ALOX5, P2RY6, SLC6A6, STK17B, P2RY14, MAP3K1, NR3C1, GABRG3, SLC36A1, GABRD, SLC8A1, MAPK1, AGXT2, GYS1, GPT, TOP2A, CD4, CASP9, DHFR, ATAD5, AKR1B1, GLRA3, SLC5A4, TBP, KMT2A, ASNS, CDK1, PRKCQ, GLUD2, XDH, KCNMA1, EPHA2, CYP2E1, NR1I3, GABRG2, KDM4B, SELP, HSP90AB1, NMUR2, SLC5A1, MAST2, RORA, ALPP, CYP8B1, CYP3A4, ALAS2, BCHE, PLAU, CCND1, RXRA, SDHA, NR4A2, CELA1, GABRB2, MAP2K7, IL1A, THRB, ACE, EHMT2
